Source: Rummagene, which extracts columns of genes from supplementary tables. Genes are given as human symbols even where the study used another organism, and not in the table's order.

Genes (23): ACAN ADGRV1 AKAP1 BTNL3 COL20A1 DCP1B DSG1 EYS GPR179 GREB1 GRHL3 GRM6 HLA-DPB1 NBPF3 PCF11 PLEC PLEKHG5 POM121L2 PTX4 SLC35G4 UGT1A5 ZNF85 ZSWIM2
Column: DataSheet7.DOCX-0-Supplement_Table_7_Genes_in_which_variants_are_enriched_among_cases_compare_with_controls_see_text_for_filtering_methods
Caption: paralog. In all, there were 25 genes enriched for variants in cases (Supplement Table **7**)  Click here for additional data file

Paper: PMC4124461
